Paper: PMC10906225
Gene lists read by software from the paper's tables and supplementary files (Rummagene). Names were converted to human gene symbols, whatever the organism studied; row order is not kept.

Column: jciinsight-9-169512-s052.xlsx-Fig_1G-Plasma_proteins
Genes (6): TNF GDF15 MMP3 ICAM1 CXCL2 CCL2
